Paper: PMC11425820 (part 2 of 4)
Source: Rummagene, which extracts columns of genes from supplementary tables. Genes are given as human symbols even where the study used another organism, and not in the table's order.

Column: ao4c05039_si_001.pdf-32-ORC2
Genes (90): ACAP2, ARL3, TSC22D1, GPC6, WTAP, OTUD4, PPHLN1, NLE1, NES, DYNC1LI2, TAOK1, NUDT16L1, BABAM1, CTBP1, SCYL2, RNF220, SLC9A7, MYD88, RIOK3, VIL1, HERC4, CHD4, SPIN1, EIF4E2, TP53BP1, VTI1A, GYG1, PHKA2, EEFSEC, DCAF1, DFFA, ACYP1, NFIA, TMED10, DOLPP1, VCAN, MAK16, DDX18, PTPRK, BCAR1, SLC25A3, SCFD1, ELOVL6, PFDN5, WIPF2, SCG2, DDAH1, SPC25, TRMT6, PRKAR2B, ARHGAP5, HEXIM1, ARPP19, SWAP70, BMS1, CUTC, CNOT12, DNM3, CORO2B, RB1CC1, PSME1, HRAS, RPS15A, ZZEF1, LRWD1, HTT, RPRD1A, TRAPPC13, HSPA5, EVI5L, MPHOSPH10, SNCG, SMARCAD1, MRPL21, ATP5PB, KIF15, CDK2, NCAM1, AFG3L2, MLLT11, RTKN, PLCB4, DBT, TSSC4, XRCC1, PCLO, CHRDL1, IGLON5, PPP2R2A, SPTLC1

Column: ao4c05039_si_001.pdf-33-EIF2B5
Genes (89): WASF1, NAA25, PPP4R1, BICD2, USP19, AKR1C3, PPP4R3A, WDR47, ITFG1, GAPVD1, KTN1, NPRL3, TUBGCP3, SLC4A1AP, DNAJC2, FUT8, DICER1, DPYSL4, GYS1, SHC1, APLP2, GTF3C5, NAPG, DMAC2, GSKIP, CDK9, OSBP, NTPCR, ERGIC3, SON, VRK1, BRD2, FRYL, TNC, POLD2, C9orf78, PAXX, PDHB, POLR3F, RABGAP1, CHD1, NFRKB, PIAS2, JMJD6, PPP6R2, LMAN1, CTNND2, CIRBP, MDC1, EMC1, ESF1, UPRT, GPS1, DCAF8, ADD1, CALR, TMEM222, NIT2, TM9SF2, RBM10, CLIP2, NAF1, CPNE2, MRPS15, MLF2, PRKCB, SFRP1, CTNNAL1, NFYB, TMEM43, CEACAM5, MRPS18C, COMMD9, DCX, ITCH, NECAB2, DNAJC17, EXOSC3, PRORP, SART1, ACAA1, SETD3, ATP6V1A, PDXDC1, MLH1, SORBS1, SEC24D, PGM1, IFT25

Column: ao4c05039_si_001.pdf-34-BOD1
Genes (87): CLIC6, KCMF1, FANCD2, TERF2IP, ATAD1, ARAP3, AIDA, MAGI1, EXOSC4, ERBIN, CUL4A, SORBS3, GALM, SPTBN2, DDAH2, HSPD1, L1CAM, ACSL1, ADO, SRC, ASTN1, RIDA, SCRN1, PARD3, PCYT2, EMC4, RAD50, SDHA, MDN1, SSR1, OXCT1, MMAB, NRBP2, COPS2, TPMT, CHMP5, MEA1, KIF13B, TMEM11, CD44, SLC25A13, PRPSAP2, PAK4, SAR1A, MAD2L2, DCN, RHOG, VIPAS39, SHANK2, PRTFDC1, PGPEP1, XPO4, NMD3, CHCHD3, NUMA1, NADK2, REXO2, UHRF1, PRPSAP1, CAPNS1, HERC2, EHMT1, IPO4, TCOF1, PLEKHA5, ZNF48, FBXL18, LETM1, TXLNG, TFIP11, SART3, FBXW11, C11orf98, NPM3, DAG1, OSGEPL1, GTF3C3, USP15, C5orf22, ATAD2B, VPS26A, PM20D2, GCC2, ISLR2, RCOR2, UFM1, SUGP2

Column: ao4c05039_si_001.pdf-35-C19orf52
Genes (90): UQCC2, CYFIP1, SIN3A, PIP4K2B, CPSF1, ALDOB, DYNC2H1, GLRX5, GDI1, SAFB2, DHX33, SNX2, VAT1L, OCIAD2, ITPRIP, XPO1, TRIO, GPRC5C, MYDGF, SPAST, ALPL, SRSF2, GNL3, CPSF3, TMF1, PIK3C3, RELA, SPON1, CCNY, PRKACB, ARL6IP4, CDK5, ARHGAP1, ANXA4, NRAS, ARFIP1, DNAJB11, AMER2, ASCC3, TBL3, CDK7, DNMT1, EEF1A2, TSPAN14, IPO8, HSPBP1, POLA1, PALM2AKAP2, ORMDL2, UBXN1, PSMD12, GNAI2, NID2, CLCN6, RO60, CAPN1, EVL, NIFK, CERS2, GGPS1, MTMR1, NOM1, KLC4, SNIP1, FBXO2, PITPNA, GMPPB, NECTIN2, NAA35, SYP, PYCR2, GPHN, GPATCH8, SMARCD1, NUDT9, GGH, CDKN2D, CASP6, EXOSC8, TTC38, XPO7, IQSEC2, MPG, APIP, MACROH2A2, ATP5ME, PDZD4, GCA, ELAVL4, DAB2IP

Column: ao4c05039_si_001.pdf-36-EPS8
Genes (91): LAMTOR3, TERF2, PYCR3, FAM120A, KIFC1, NTM, DNM2, NT5DC2, SPEN, TUBA1C, BLOC1S4, NFU1, GGT7, SEC23B, EXOC6, MKLN1, MAP4K4, PMPCA, NMT2, LMF1, KDM1A, DPPA4, MUC13, PAK3, PCDH1, WDR44, ATG7, VPS25, ADNP, FBXO22, FBL, BIRC6, PPWD1, EED, PWWP2A, BRAF, LSM8, LIMCH1, RAP1GAP2, UBE3A, FLII, COPA, SLC25A20, VAV2, RBX1, DTX3, NAA40, RPP30, WDR48, LRRC40, RHOA, GTF2A1, CNTN1, RPL26, PDCD2L, NCAM1, BRAP, BCL10, CS, STK38L, CLTB, IQSEC1, RAB39A, CHD8, MED16, RAB35, ACADS, LIG3, PSMB1, PURA, AFAP1, GYG2, PREX1, TUBB4A, CHLSN, WDR18, KDM4A, DCK, TTC17, NOVA2, GLA, SMARCC2, CTDP1, TLN2, RAP1GAP, AHCYL1, GRIPAP1, TMPO, STXBP1, GNB4, GPC2

Column: ao4c05039_si_001.pdf-37-IGFBP5
Genes (88): SNAP23, MALT1, TXNL4A, ACSL3, DDX54, SRGAP1, RBBP5, MPST, CDKN2AIP, ARHGAP35, PPP1R18, MECP2, FTO, VDAC1, TP53I3, NELFA, LAD1, ZMAT2, GCLC, GNPAT, ATP6V1B2, GPX8, NELFB, PRCC, PTPA, WDR59, USP9X, RSRC2, IFT140, PSME4, DCTN3, HSD17B11, TRA2B, LMO7, OSBPL9, RFC5, SESTD1, CDC40, RPL14, CD38, GRAMD1C, FKBP15, PAF1, DHX36, ARFGEF3, SLC7A5, VKORC1L1, USP14, MTA3, PGRMC2, WLS, MTNAP1, BIN1, SEZ6L2, SULT4A1, MYOF, CHD7, SNX24, MB21D2, NCBP1, ALDH7A1, LRRC47, STAT2, SEPHS1, MAP3K4, MRPL45, THADA, PTBP2, RIF1, CCDC93, GAR1, SNX8, B4GALT4, AAR2, REEP5, TSN, DPF2, GABRA3, PRIM1, CENPF, VPS51, BLVRA, UNC119B, GSTM2, SYNGR3, SAP30BP, SLC27A1, MYSM1

Column: ao4c05039_si_001.pdf-38-DCTN6
Genes (92): PDCD10, GRPEL2, PRPF31, LONP2, SRP54, PTK2, KGD4, GPC1, LSM5, GATD1, GDF15, FIP1L1, SH3BP4, PAK1, PPP2R1B, POLR2I, DPYSL5, MPI, TNPO2, METTL16, CCDC47, RBM14, GPM6A, RAB14, RPRD2, ESRP1, RABGEF1, KIN, RBM28, POLR2D, PPP2R5B, RAPH1, GABBR2, TSFM, PHKG2, MYO1B, MRPS23, PKP2, SEC24C, ZNF609, MANF, LSAMP, SH3BGRL3, CHD1L, STRN4, CCNA2, NSMCE4A, PLXNB2, NUP50, LSM3, IGSF8, GOLPH3, SCAF1, SLC30A1, ITGA6, KDM2B, UBA6, PDE4D, AGL, RAB5B, HBS1L, GEMIN4, PIP4K2C, HS6ST2, EIF2B3, PLXNA1, RUFY3, RAB1A, RINT1, DNAJC5, PTGR2, DST, NCOR2, GTF2B, RBP1, HNRNPH2, HIGD1A, SCARB1, SRP19, TNIK, CYC1, ELP1, FBXO30, SLC35A3, THYN1, ENO3, SURF6, DNM1L, ELMO2, HSPE1, NDUFAB1, TRIM24

Column: ao4c05039_si_001.pdf-39-ZNF638
Genes (91): MRPS12, OCIAD1, RASAL2, CWC22, THOC2, LGALSL, SYT2, MRPS27, RAB3GAP2, DHX15, CPE, AGFG1, ZMIZ1, COX15, UTP14A, RNF138, TTC7B, AP2M1, DDR1, SPAG7, SMARCA5, SBF2, AK1, ERC1, TRMT11, MBD3, CSNK1D, HPF1, PTPRA, PSMC6, THOC5, EXOC1, TXN2, RAB8A, P4HA2, GATM, CRMP1, YIPF5, ADAR, NUDCD2, YTHDC1, CYB5A, ABCF1, PPP6R3, FMR1, NOP14, PSIP1, BAK1, ADD2, FBXO44, CDC73, MED4, STX12, PTPN11, TRAFD1, TCERG1, BTBD2, SCAF11, DVL3, DCD, GSPT2, ZFR, CYRIB, ALCAM, BTAF1, UTRN, DYNLRB1, ATG3, RBM19, AP2B1, GOLGA3, RPP40, YARS1, ANKHD1, PEG10, PNISR, ABR, NUTF2, YJU2, FASTKD4, COPG2, PANX1, BCAP31, PDRG1, NCS1, GCSH, PDCD2, ELP2, FHL2, SLC33A1, TJP2

Column: ao4c05039_si_001.pdf-40-RTN1
Genes (90): STX18, PSMB4, TXNDC5, CNP, NCBP2AS2, DDX23, ATP5F1B, PPIE, ARFGAP2, SNX15, ZFTRAF1, UPF2, PCID2, DDX20, XAB2, OSBPL2, DDB2, DNAJC19, HSPA13, IMPA1, PTGDS, PLPPR3, TAB1, NOTCH2, SUDS3, USP39, ABRAXAS2, AS3MT, WDCP, EXOSC9, DAGLB, ARID1A, MCF2L, PATZ1, CIAO2B, ARAP1, DCLK2, CCDC124, PPL, CSTF1, COPS8, MIEF1, MORC2, H1-5, SYT1, DARS1, KAZN, SLC1A2, ATP5PF, MYO1D, OXA1L, THUMPD1, HYPK, COPS6, RFK, ARL1, AGO1, TRIM2, NAV1, NUP153, CETN2, ADD3, ANGEL2, PDGFRB, SRSF1, PPP1R11, DNM1, TPRG1L, HMBS, TMOD3, TRMT112, SUN2, ZFAND1, IGF2BP3, WBP2, RBM27, SMG9, PRPS1, PRDX3, LRRFIP1, TMT1B, PPP1R8, PTPRZ1, PTPRN, MESD, TDRP, COTL1, CRYL1, UBA2, SLC4A2

Column: ao4c05039_si_001.pdf-41-PDCD6
Genes (92): MRTO4, VPS37B, CECR2, USP8, PCF11, SNX5, CKB, SNF8, SDHAF2, ABI2, EBP, STAU2, CLNS1A, KIF5B, ATP5F1C, C1GALT1, HSPA2, COMMD10, ZC3H11A, RAB3GAP1, TRMT1, MAP2K1, PLEKHO2, POLR2B, ZNF423, MARK3, SRSF9, LBR, ZC3HAV1, NOLC1, RRP9, FKBP5, NUDC, RNH1, THOC3, RANBP9, HERC1, ARVCF, TOR1B, MAPKAPK3, SRSF10, GNB1, MTIF3, DNAAF2, FTSJ3, ANXA5, AGPAT4, NOL7, TBC1D1, HDHD2, SUGP1, CAMSAP1, METTL13, NDFIP1, ATOX1, EHD3, CDCA8, CCNK, SEC23A, SMARCE1, ACBD6, DNAJB6, S100B, HPCA, EIF4A3, RPS15A, PFKL, KIF2A, FAM162A, PRXL2B, MAPK8, IGF2BP2, SORCS2, PAFAH1B3, ANAPC1, CADM2, KYAT1, BID, CYB5R3, GRIA4, RMND5A, MED25, DHX29, SLC4A8, HDGFL2, WASHC4, TNFRSF8, DIDO1, PFKM, MEAK7, LUZP1, UXS1

Column: ao4c05039_si_001.pdf-42-WBSCR22
Genes (91): CRK, MAPK14, CDH17, SPTBN4, GDAP1L1, MVB12B, NDRG3, DAPK3, SF3B3, NUDT21, LUC7L, ALDH18A1, PPM1F, PPP1R10, DAZAP1, RUFY1, PRRC2C, LRRN1, GTPBP1, CTU2, HAUS5, OTUD6B, POP7, EP300, PARL, RSL1D1, SOX3, PDZD11, URI1, UBE2Q1, CTPS1, SNRPB2, PRKCE, NRF1, ORC3, TIAL1, PPP4R3B, API5, KMT2D, ZFYVE26, LIN28B, SYN2, UCHL1, SGIP1, PPIG, COX5A, CCAR1, FLNB, TUBGCP2, COPS4, HMGB2, TSR1, PLCL1, SARM1, PXN, RNGTT, USP7, TFRC, RAB27B, UROD, TBC1D7, JUP, RDX, GMDS, BLTP3B, PLS1, YAP1, EZH2, TRIM28, WARS1, ZC3HAV1L, HSDL2, CHEK1, BTBD17, GIT1, MT-ATP8, VPS37A, NOB1, VPS28, RRP15, RRP36, NAPRT, IFT27, SUPT4H1, OGFR, TCF12, RIT1, TONSL, YRDC, CAD, ARF5

Column: ao4c05039_si_001.pdf-43-XRCC4
Genes (90): BBS2, BLM, UBLCP1, PPP3R1, LRCH2, UNC13B, ATP1B1, CKAP5, WDR45, XPO6, THRAP3, SMARCA4, FARSB, CAMLG, PREPL, CD320, FBXO21, SERPINI1, RAPGEF1, CLPX, WDR13, MTREX, TFAM, SRSF3, NAGK, SMARCA2, HUWE1, MYG1, THUMPD3, KNSTRN, PIMREG, EPS15, AK4, USP24, DIAPH1, POLD1, NCKAP1, CLCN3, POLR2C, KIF20B, CD46, SLX9, RPS9, KAT7, EPS15L1, NIBAN2, MRPS9, SMYD3, RAP1B, CLPTM1, CSNK1A1, C2CD4C, IK, FAM50A, ATG5, FBLN1, HELLS, IFT122, APOA1, ARF6, SUMO1, RBM39, FAT1, COX11, CADM1, KPNA3, ZNF451, CIAO1, TTC5, CDC42, NISCH, GET3, GNAS, ATP5F1A, RBPJ, AKR1C2, PPP2R5C, PHF3, CD151, CYFIP2, NUBP2, UCHL5, MRPL10, ANXA1, FOCAD, SCAF8, RAB23, COPS3, TAF6, GLDC

Column: ao4c05039_si_001.pdf-44-PPIH
Genes (91): MAP2K2, SH3PXD2B, CYB5B, GULP1, U2AF2, HLCS, METTL3, URM1, ADK, IQGAP3, MAP2, ATP1B3, ZCCHC8, VPS4A, RPP25L, BRSK1, SLC29A1, TIMELESS, TMA16, AACS, CNOT1, PSMB5, POLR2F, PUDP, ATP5F1D, CARMIL1, KIF2C, HPS6, PFN2, PIKFYVE, POLE2, FAT3, DCPH1, PRP4K, ARK2N, LEO1, EDC4, MGMT, IWS1, SAAL1, KRAS, SETD1A, SALL4, STAMBP, GDPD1, SCAMP5, RFC2, CAPZA1, TRAPPC3, UFD1, XRN1, PYGB, SYAP1, PTEN, EPRS1, NKIRAS2, CAT, ACAA2, CDH13, METAP2, SUPT6H, IVNS1ABP, TRIP13, EIF4ENIF1, ABCF2, RBBP9, GSS, PGM2, APEH, DGKZ, CLASP1, JMJD1C, AQP4, NUDCD3, GALNT7, CLTA, RHEB, TOP3B, FUBP3, TCP1, TTLL12, RBMX, ZC3H13, MED14, PLP1, MRPL58, ZC3H4, MTA1, ERAL1, C6orf89, ARHGAP12

Column: ao4c05039_si_001.pdf-45-HSD17B12
Genes (92): CXADR, NCAPG, THOC1, RIPK1, PELO, TNPO3, CTTNBP2NL, DLGAP5, GSK3A, RPUSD2, SMC6, NCK1, DCPS, VPS35, PSMB2, EXOSC5, VPS29, MRPL53, GPD2, NUS1, RBMS1, SPATS2L, RTF1, EXOC4, MMS19, EZR, SAFB, RBM22, TBPL1, PLAA, C1QTNF5, BROX, CKAP4, CTPS2, LIMS1, DBN1, F11R, PFDN1, RBM6, LSM6, FANCI, PSMD6, USP34, DCUN1D1, FAM117B, ANKRD28, SCYL1, RAP1A, STK24, SAP18, UBQLN2, KPNA4, DTNA, SFRP2, B4GALT5, NAB2, RARS1, CEMIP2, MYL9, AASDHPPT, MCM5, NCK2, AIP, ALDH9A1, N4BP2, UBQLN4, HAUS7, PSMD3, SMC1A, SNAP29, RNF2, UFC1, RANGRF, REPIN1, CLIP1, PSMD7, APOBEC3C, AGTPBP1, GTF2E1, SMC3, ECHDC1, NOVA1, DNAAF10, VBP1, EPB41L2, AIMP2, ATG2B, PPP1R12A, LLPH, NSUN2, SPCS1, HSPA12A

Column: ao4c05039_si_001.pdf-46-STRBP
Genes (89): PLCG1, VPS26C, APEX1, MPZL1, KIF5C, BLMH, UBE2M, TMEM109, TRIM71, EPB41, AP3B2, CERT1, CTR9, EHD2, IDE, SNX9, ZNF326, PEA15, PRPF8, MARS2, RIOX2, ELAVL1, PIGO, KLHL7, MRPL32, ECD, UNC119, DYNLL2, DNAJC9, STAU1, HINT1, AP3B1, ACP1, SRI, GET4, CBL, CMBL, IRF2BPL, TUT7, LRRTM4, LARP1B, CREBBP, YWHAB, MNAT1, PAPSS2, MAD2L1, KIF1A, RPL13, PARP1, TRIM33, ARF4, NBN, SLC25A5, LRP8, WDR45B, DSCC1, MYLK, ANKMY2, ARCN1, RPL27A, YKT6, TRMT5, ABHD6, PNP, CTNNA1, CHP1, FRRS1L, GNL1, PRRC1, STEEP1, SLC1A4, ARID3B, MAPK1, FXR1, THOC6, CHPF, DEK, GOLPH3L, PRKRA, MCM2, RIC8A, PRXL2A, XRN2, ADSL, CAPZA2, ABHD4, NPC2, TLN1, DYNLL1

Column: ao4c05039_si_001.pdf-47-CTCF
Genes (92): RNF20, DRG1, FLNA, PDCL3, TOP1, UBA1, CYB5R2, SNCA, PABPN1, RPAP3, OGT, DUSP12, FHL3, GFPT1, VPS8, STX3, ZIC2, IMPA2, PREP, CDH2, REL, DDX17, DDX42, UBE2R2, SRPK2, ABLIM1, ALKBH6, TPRKB, PRKAR1A, WDR4, CBR1, HPRT1, GLMN, CAVIN1, DLGAP4, POLDIP3, RFC4, AGO2, EIF2AK2, ZC3H7B, SIRAL1, ABRACL, PDE5A, PHF6, EXOC7, MIS18A, POLR2A, MSN, GID8, NLN, HARS1, MLLT1, POLR2H, ANKRD17, UBE4B, RPL18A, CTNNB1, SKIC8, DCTD, CCDC51, PKM, PPP2R5E, SLC12A7, AKAP10, VIRMA, PSMD5, PFAS, GATAD2A, POLR1C, SND1, FABP7, DYNC1LI1, PACSIN2, ANLN, RTRAF, UPF3B, PATL1, ZPR1, UNC45A, TTC39C, TPM3, GNL3L, CDC27, EHD1, EGFR, TRMT61A, NANS, NIP7, KPNB1, SPG11, USO1, PTRH2

Column: ao4c05039_si_001.pdf-48-PPP1CC
Genes (92): PAIP2, LAS1L, SIRT5, GRM5, DDX19A, ATRN, PPIB, KIF20A, ENSA, CEP97, TCEAL5, RAC1, MED8, CLU, TRIM3, MTR, SRRT, WDR12, PLPBP, DPP3, RPS28, XPO5, SLC2A1, SFSWAP, SF3B4, TRIM21, DNAJB1, ACIN1, GALNT2, ZNF281, RBPMS2, ACTR2, MAPKAPK2, EBNA1BP2, RCC1, VIM, LGALS4, LYPLA2, LSM12, TOX4, TBCK, WDR82, PRPF6, GTF2E2, RAVER1, NSFL1C, CWF19L1, PEPD, TARBP2, RRM2B, EIF2B2, CCAR2, SAMD4B, PDS5A, KARS1, MAP1S, PRRC2A, SMARCC1, PSMD11, VARS1, U2SURP, NCAPH, GOLM1, RWDD4, RABL6, PKN2, PON2, SRFBP1, KNTC1, YTHDF3, SRPK1, METAP1, UCHL3, MYO9B, STAT3, MVK, GSR, AKR1A1, NMRAL1, PSMD13, KIF11, VPS4B, MORF4L2, PAK2, GGCT, SDF2, TRIP4, INTS13, ACTR3, EIF4G3, GEMIN8, TXNRD1

Column: ao4c05039_si_001.pdf-49-PTPN12
Genes (93): SEC23IP, HERC5, EIF2A, NFYA, TSG101, RTN4, CD9, NACC1, CDO1, BIRC5, ILF2, YME1L1, ACOT7, PRDM10, SNCB, DYNLT1, EXOSC2, SRM, DPYSL3, ACTL6A, PPIF, ILF3, ACTN2, KRT18, ELOC, RPS3, SNRPD1, HDGF, HDAC2, NMT1, POLR2G, TARS3, DYNC1H1, PSMD1, PEF1, RPS5, CTIF, MPC2, ZNF579, TF, BDH2, CHD3, RBM8A, GNG4, RRP1B, ITGB5, AFTPH, EXOSC1, KDM3B, GTF2F1, COPB2, ZNF346, CORO1B, STOM, C11orf68, TTK, HSPA4, USP5, GEMIN5, POMGNT2, ATG4B, CDK12, CXXC1, AQR, PAFAH1B2, SRP72, CDC5L, FAM3C, NUDCD1, CAPZB, PHF5A, FGF13, CHERP, PRDX2, MRPL54, PSMC4, SDCBP, PIN4, VSNL1, LYAR, UBA5, PSME2, FAM120C, ARHGEF7, CARHSP1, LPIN2, PIK3C2A, USP11, HK2, SLC12A2, DIMT1, MAU2, PRPF19

Column: ao4c05039_si_001.pdf-50-EIF3D
Genes (91): CRKL, HNRNPUL1, GPX4, LSM1, SRP14, CPNE3, TKT, GRB2, RSU1, PMM2, SPART, ATP5PD, PPID, RRS1, SCAMP1, NCDN, RUVBL1, GBE1, SH3GLB1, CCNH, SEC13, TUBB3, CRNKL1, SMNDC1, ITGB1, CAST, HMMR, PCMT1, SYNE1, UBE2A, SETMAR, ACSL4, CLUH, PIR, NAMPT, TRIM25, TPX2, HOOK1, SNRNP200, DYNC1I2, RNPEP, NAA20, TNPO1, ILK, ARPC2, ARPC4-TTLL3, SH3BGRL2, PRC1, PRPS2, FARP1, PPP6C, MCM3, TCEAL1, APAF1, MAP3K7, DDX1, RNF213, PSMD2, SACS, RANGAP1, MCM7, RPL12, NCBP3, PRPF3, CUL3, SERPINE2, PUS7, MAT2B, PSMB3, ERI1, LIMA1, LGALS3, NECAP2, MCM6, CNOT7, BUB1B, HECW2, DHFR, PPIL4, CA2, TTC4, EML4, ROR1, HSP90AA1, NME7, TIPRL, PLCB3, OGA, PPIL1, BICRA, CAB39

Column: ao4c05039_si_001.pdf-51-N4BP1
Genes (92): ELAC2, PUM2, CHTOP, GCLM, MPV17L2, UBXN7, BRK1, CMPK1, GSK3B, PRR36, RBBP6, DDX6, GORASP2, CDH3, MGRN1, RTCB, OAT, CHCHD6, UBFD1, SNX1, AP5B1, CASP3, GIGYF2, WDR5, MED1, SLC22A17, NUDT11, THOC7, WDR70, OTUB1, PSMD8, ARPC5, CNOT3, TALDO1, SLC38A2, HMCES, PFKP, ARHGAP17, NXN, S100A16, ADISSP, ANO8, PSMA2, KIF21B, SACK1D, INTS2, ACTR1A, RAD23A, SNX17, EPHA2, SYNPR, NCAPH2, HIKESHI, RFC3, PTP4A2, DNTTIP1, UBAP2L, GRSF1, VDAC3, REXO4, ISY1, FBLIM1, ANOS1, HNRNPA1, EIF2B1, KLC1, UMPS, RALY, PRPF38B, MYH10, TPBG, PSMC5, NCAPD2, H4C1, SLC35A4, ATG9A, IRF2BP2, TGFB2, GFPT2, RPL15, GABARAPL2, URGCP, COPS5, USP10, PIH1D1, PGRMC1, CTTN, ZCCHC17, EIF6, HNRNPL, PAWR, FBXW9

Column: ao4c05039_si_001.pdf-52-SF3B1
Genes (92): SGTA, RUVBL2, GDF11, ANXA6, HNRNPA0, LUC7L3, SMC4, ZNF532, AAGAB, RECQL, GTF2I, TRAPPC6B, PSMC3, SOD1, COPB1, NPEPPS, LPP, FUBP1, GTF2F2, RRBP1, MAP1B, CBX1, C17orf75, PHLDB1, RPS6KA1, MAGED2, RNF40, HMGB3, SNX6, EIF5B, TRIR, IGF2BP1, PPME1, CNDP2, ZNF143, RAB1B, TP53RK, RBM25, PAIP1, SMU1, YTHDF1, MAPRE2, VTA1, SH3BGRL, GTF2H1, XRCC5, MTSS2, HNRNPM, NEGR1, AP3M1, UBE2E3, RBM17, HNRNPLL, KIF21A, YBX2, NPC1, PPM1G, IPO7, UPF1, DHX8, TRIM65, HNRNPA3, YBX3, EIF3B, UGP2, LASP1, YWHAE, QKI, CALB1, PRPF4, CLIC4, SEC62, SNRNP27, PARP14, WBP11, TYW3, KANK1, RTCA, PAPOLA, DCAF7, LSM14B, PGGT1B, PSMC1, DPP9, NCBP2, PMS1, LAMA1, FER, EFTUD2, SLC2A13, BAG4, PRKAB1

Column: ao4c05039_si_001.pdf-53-THOP1
Genes (86): LRBA, RPS4X, CSE1L, MSH6, CLINT1, PSMC2, GSTP1, ARMC6, MED15, G6PD, EIF4H, YBX1, SPOCK2, RNPS1, NSDHL, FRAS1, PRKAA1, UBE2Z, GNPNAT1, PRPF40A, PAPSS1, GABARAP, IPO9, GUCY1B1, TTC1, SMS, DHCR7, PBX1, BUB3, CBS, MAT2A, EIF2S1, SUPT16H, PPP1CA, MRPS22, RPL7L1, TXNL1, DDB1, QRICH1, SRSF11, FERMT2, TMCO1, G3BP2, PSMA1, ERCC2, MPHOSPH6, CHMP7, PWP1, PAFAH1B1, ATP6V1G1, SKA3, EIF4G2, HYCC1, ERG28, TFG, CDC123, PRKCQ, MME, EPHB1, GSTCD, TPP2, SUGT1, ZNF207, BCKDK, MAP2K4, PSMB7, NUDT1, MCMBP, WAC, SNAP47, NEDD1, KDM5C, AHSA1, HSPH1, MCRIP1, FPGS, PSME3IP1, PPM1A, SAP30, SLC39A10, PFDN4, NUCLEOLIN, ADSS2, EIF2S2, MRPL43, SMYD5

Column: ao4c05039_si_001.pdf-54-DHX9
Genes (87): KHDRBS1, NCAPG2, INPP1, SREK1, TUBB2A, TXNDC9, LTA4H, PRIM2, AMT, LARP4, MAP2K6, SF3A1, ESD, HSPA14, GLO1, ELMO1, ZRANB2, ITM2B, LDB1, RBBP7, BCCIP, YWHAG, COPS7B, SSRP1, MTHFD1, DLG3, FRMD4A, ALYREF, NONO, RNF25, CNOT11, SGF29, WDR33, RANBP3, NRDC, NT5DC1, SCG3, BPNT1, PIN1, PPP5C, RPS27, HMOX1, EIF3J, AKT1S1, CWC15, CNN2, EIF1B, PFDN2, CD2BP2, FTSJ1, TARS1, SUMO2, SLC8A1, CCT7, TBL1XR1, HDLBP, KRI1, NAP1L4, CORO1C, HAUS1, CBX2, ANAPC7, TUBB6, BRD3, YEATS4, SON, AAMP, MYH14, DOHH, TGOLN2, PSMA5, POLR3E, COPE, RBM34, SNX12, PPP4R2, BZW2, ATXN10, CAND1, UBE3C, SCAF4, PDCD5, WDR6, MON2, LSM4, PSMD4, PCBP3

Column: ao4c05039_si_001.pdf-55-PSMD10
Genes (89): AKR1B1, HNRNPH1, MTPN, RPL9, ZNF217, HSBP1, CSTF3, BAIAP2L1, PDCD6IP, XRCC6, PCBP1, AIMP1, TMEM163, SOD3, SLC3A2, TPM2, RPS13, TUBB2B, STMN2, BTF3L4, SUPT5H, PPP2R1A, SF3B2, ADRM1, LSM2, DDX5, RPS23, FOXK1, MSH2, AGPAT2, NUFIP2, SSB, SDF4, RPA1, RPA3, IQGAP1, RBM7, SF3B6, INTS14, ELMOD2, CHAF1B, PSPC1, NAA15, RPS16, ARPC5L, TGFBR1, YWHAZ, CCDC86, PTGES3, RBM12, PTMS, STIP1, GON7, DPY30, SAE1, PPAT, CNOT4, MED18, ARPC3, LSS, TPI1, POLR2L, NT5C2, TSLIG3B, ITPK1, IGFBP2, IFT56, DR1, FERMT1, ARPC1B, OGFOD1, NUDT5, SNW1, RBBP4, RPA2, PKIA, SGTB, ATXN7L3B, C1orf35, ACACA, EIF3L, SEC31A, DSG2, SMC2, U2AF1, CAMK2B, MID1IP1, ATP6V1E1, CCT4

Column: ao4c05039_si_001.pdf-56-EIF3C_EIF3CL
Genes (86): GRIA2, IPO11, OXR1, TMSB4X, TIA1, RPL8, FKBP4, ENY2, APOE, PARP2, MFAP1, DENR, PEBP1, WEE1, ETF1, GPR108, SNRNP70, CCDC6, PITPNB, DNAJC7, RPL6, MAEA, EXOSC7, LYRM4, GMFB, LSM14A, ITPA, AIF1L, EIF3E, UBE2K, FEN1, IMPDH2, SRRM2, TXLNA, RCC2, DTYMK, MEAF6, EIF3G, RBPMS, APC, MEPCE, SF3A2, THAP11, OTX2, SKP2, ALDOC, ANP32A, CCT6A, PSMD14, PGK1, ANAPC4, SET, SS18, SNRPC, NRBP1, SYT5, CYP4X1, MARK4, NOPCHAP1, TTI2, EIF3I, MYH9, FGF2, HECTD1, JPT1, SINHCAF, KHSRP, EIF3M, ATIC, SH3GL1, ASCC1, ATG16L1, CPSF7, SNRPA1, PSMA6, CDC34, ARGLU1, ZYX, ACTN1, ASF1A, NPM1, CWC27, COPG1, STK26, FSCN1, ZNF598

Column: ao4c05039_si_001.pdf-57-GLTP
Genes (90): BBS9, LAPTM4A, NHEJ1, RPL7, CNBP, MIB1, TCAF1, SCOC, DCTN2, RAPGEF6, EIF4A2, CSNK2A2, UAP1, RPS24, PFN1, PRDX6, ANXA11, LDLR, RPL28, RPS18, HNRNPK, RPL10A, CCT3, HNRNPAB, MAP4, DGUOK, BASP1, MTAP, PSMG2, RPL4, RPS8, R3HDM1, KIAA1143, HEMK2, PARK7, STMN1, PLIN3, MTA2, HNRNPF, MED10, SARNP, OLA1, CD2AP, NTMT1, GINS3, RPL19, GJA1, PSMA7, HEBP1, PDE12, UBR7, TUBB, PSMB6, GLRX3, ANP32E, BUD31, TWF2, MATR3, VASP, EIF3A, RPS14, CRABP2, VCP, RPL11, CIAPIN1, ATP6AP2, GINS2, CELF1, ARHGEF10, INTS9, UGDH, SC5D, TPM4, CUL1, CCT8, WASF2, ARID1B, SEMA6A, MDK, DPYSL2, KPNA2, EIF3K, TPD52L2, RAD23B, NFKBIB, RPL18, TRAPPC9, CSTB, PCDHGC4, SNRPD2

Column: ao4c05039_si_001.pdf-58-TAF4
Genes (89): RBM42, PSMA4, HMGN1, MGST1, PRMT5, CLIC1, PPIL3, FAM107B, PACS2, PA2G4, PRMT3, IPO5, DNAJB5, CHAF1A, DNAJC8, MYCBP, GART, PLS3, GPI, GSPT1, UBAP2, HSD17B7, CCT2, POMP, RACK1, EIF3H, RPIA, COPZ1, PSME3, ANP32B, SF3A3, EIF4G1, TPM1, ZFP36L1, PSMG1, MVD, PYM1, YTHDF2, PDLIM7, LRRC41, FCHO2, NUSAP1, POLR3G, HNRNPU, MCTS1, BCLAF1, CCT5, SH3D19, LIG1, METAP2, CAP1, SI, FHIP2A, HSPA8, GRPEL1, STRAP, FKBP3, YWHAQ, WDR77, EIF4B, SAP130, TOMM34, KIF1C, PSMG3, RPS20, DNAJA2, CSRP2, ZC3H15, PDAP1, PABPC4, RPL31, SFPQ, CHMP3, RPL27, ZNF888, CPSF6, UBE2N, S100A13, EWSR1, RPL10, RPL24, ACTBL2, DHX40, PSMA3, EIF1, AGPAT3, BRD4, POLR2E, AHNAK

Column: ao4c05039_si_001.pdf-59-CBFB
Genes (89): TAGLN2, SNRPD3, RPL35A, ARHGDIA, EIF5, ARG2, RPL5, RPS11, RACGAP1, AKAP12, GMPS, RPL3, UBE2I, CCN1, RPS2, PABPC1, FUS, BSG, PAICS, CNN3, TAF7, ATXN2L, ACTR1B, DNAAF5, APP, MAPRE1, SRXN1, RPS12, RPS10, EIF4A1, YWHAH, EDF1, INTS8, ABI1, AURKB, STRN3, RPS3A, TK1, CBX3, LRFN3, SKP1, GINS4, PPP1R14B, PTBP1, PDLIM5, SBDS, SERBP1, TMEM59, CDC26, RAN, ERBB2, RPL7A, RRM1, PBDC1, RPL22, PGD, CRABP1, UBE2C, CCDC12, HNRNPR, FABP3, BANF1, EIF3F, RPL32, GDI2, HMGN3, KIF23, CIT, MDH1, ENAH, MFGE8, SCD, MEMO1, ADI1, EEF1G, SPARC, CUTA, EIF4E, PCBP2, MIF4GD, RPL21, ITM2C, PRMT1, CDK4, RPLP2, SRRM1, ALDOA, RPSA, GMNN

Column: ao4c05039_si_001.pdf-60-EPG5
Genes (88): KIAA1671, CSDE1, SNRPA, ALAS1, NAA50, RPLP1, GAPDH, MIF, RPL29, PCNA, DBI, OARD1, ICA1, RPL23, DUT, ZNF280C, UBE2L3, MSMO1, BTF3, TBCA, ADH5, HMGA1, CACNB3, PPFIA1, PDZD8, ECT2, UCK2, TUBB8, FSTL1, DSTN, RPS6, RPS21, HSP90AB1, NACA, BRMS1L, LIN28A, CDC37, MORF4L1, G3BP1, PSMG4, BCAT1, TACC3, TPT1, HNRNPD, HP1BP3, PALLD, NOSIP, TAF15, EEF1B2, ACTR10, RPL37A, TXN, PGAM1, BCL11A, RPS19, RPL36, RRM2, ERH, UBE2S, MARCKS, SQLE, EEF2, ZNHIT3, FAU, MTERF3, RPL30, BZW1, MRFAP1, CDC20, RTF2, POLR3B, RPS7, FADS2, ABCE1, ACSS2, ENO1, RPS29, CHORDC1, PPA1, RPL23A, TMEM97, CACYBP, UCKL1, CLDN6, CLEC16A, CYP27A1, HMGN5, NASP

Column: ao4c05039_si_001.pdf-61-CACNA1A
Genes (73): FKBP11, PRDX1, SLC7A8, CFL1, HMGA2, ACAT2, FDPS, DDX49, CCDC8, FASN, TAGLN, MOCS2, PLEKHA7, CDV3, SPINT2, TCF3, CAPRIN1, FABP5, RPL34, FMNL3, H2BC1, RPS25, S100A11, TMSB10, S100A10, TYMS, CCN2, FDFT1, LDHB, SUZ12, SNRPF, MARCKSL1, DHCR24, PTMA, AHCY, GPC3, HMGN2, LCP1, LDHA, SUB1, GDPGP1, GPRIN3, GCG, PCNP, UBR2, IDI1, IDH1, SSNA1, NAP1L1, TIMM17A, HID1, HNRNPDL, RPL35, CALD1, HMGCS1, FAR1, SORD, MAGED1, VCL, AURKA, PDLIM1, RPL38, ACLY, LRRC14, C6orf132, HMGCR, CYP51A1, CNN1, GPC4, CCNB1, PPIA, SLC25A19, USP27X

Column: ao4c05039_si_001.pdf-62-Gene_names
Genes (155): ARID2, TMSB4X, SYN2, SNAP91, PTPRO, GPRIN1, OLFM1, NCAM1, GNG3, MPC2, CHCHD6, TUBB4A, PRKAR2B, PCP4, SIRPA, CAPS, DPYSL3, ACADSB, COTL1, SNCB, NEGR1, PRRT2, PACSIN1, TMEM35A, CHGB, GOT2, GPM6A, ATP1A3, STMN1, SYP, DSTN, FABP3, TNR, GNAO1, SNAP25, SYNGR1, CPNE4, LPL, PPFIA3, OXCT1, CALB2, NCS1, UCHL1, PLXNA4, PGM2L1, HEPACAM, SLC1A3, SCG2, NAP1L5, L1CAM, BLVRA, ICA1L, WASF1, CEND1, VSNL1, MACROD2, SCAMP5, SLC9A7, WIPF3, MAP1B, CORO1A, PODXL2, SLC9A6, CAMKV, CRYM, DCX, NCDN, YWHAZ, RAB27B, FABP7, CXADR, C1QTNF5, SYT7, KIFAP3, SNCA, ZC2HC1A, CRTAC1, KLHL14, SULT4A1, JPT1, DRAP1, MAP1LC3A, PLPPR1, GAP43, CPNE5, STMN2, BASP1, HMGCS1, SOD2, AQP4, CCDC8, CISD1, FXYD6, NT5DC3, THY1, LIN7A, PAK5, INA, STX1A, SOD3, HPD, LY6H, ACOT7, VGF, SPOCK1, CPLX2, IGSF1, TTR, ATP5IF1, OXR1, PAK3, STXBP1, HPCAL4, NEFM, SH3GL2, DNAJC5, CACNB3, CALB1, GRIA4, CDH13, SYN1, FAM107B, CAMK2A, SLC6A17, TCEAL5, TRH, KIF3B, SLC8A1, C1QTNF4, COX17, PTPRN, NPTXR, GNAI1, CYCS, CRMP1, SHTN1, GABARAPL1, TMOD2, NEFL, VCAN, OPCML, ZNF732, CNTN1, STX1B, MOXD1, CAMK2B, DPYSL5, RGS7, CYP4X1, DPP10, HPRT1, SLC25A22, DIRAS2, DMTN, SYNGR3

Column: ao4c05039_si_001.pdf-63-PANX1
Genes (158): KYAT1, MAPRE3, ABI1, AK5, NBEA, ATP6V1B2, DLG4, SNCG, PEBP1, ENO2, GLS, SV2A, EFNB2, SLC12A7, RAP2A, YWHAH, PICK1, VDAC3, ARHGAP21, GPD1L, ATP9A, TANC2, NCAM2, CRIP2, SYT1, GPNMB, ATAT1, ACAT2, KIAA0930, ABLIM1, TRIM36, GRM5, GDAP1, IDH3A, APBA1, CADM3, CADM1, ACTR3B, ADD2, OSBPL8, LGI1, ATP1B1, BMERB1, TUBB2A, CNRIP1, DPYSL2, GABARAPL2, AMER2, EPHA5, MAP6, CHML, GATD1, DCUN1D3, NELL2, GNB2, SLC25A4, LINGO1, MPZL1, HPCAL1, GABBR2, SYN3, ABCA8, MAPRE2, TPD52L1, EML1, ARSK, CASKIN1, SLC2A13, ERC1, SMPD3, NECAB2, FDPS, ZZEF1, RAC3, REEP5, FARP2, GNG2, WDR47, SCAMP1, CD47, CLVS1, PRDX5, TMT1B, DNAJC6, ATP5PF, SC5D, TMSB10, RAP1GAP, HNMT, IGSF21, EEF1A2, RAB33A, CACNA2D1, SLC17A6, GNAZ, DIRAS1, FBXO41, DNM1, NRXN1, GOT1, EPB41L1, PAM, MTURN, CEP170B, MBLAC2, PDHA1, TENM1, IDH3G, PLPPR3, ARG2, CSRP1, IDI1, GNB1, FRRS1L, NNT, PDE6D, TUBB3, PLCB1, MARK1, BSN, GPRIN3, LRFN3, SFXN3, SLC23A2, CADM2, NCALD, RALGPS2, PPP3CA, TRIM2, STX12, RFTN1, SLC1A2, ME3, ARHGAP23, NRP2, CELF3, MAP2, NIPSNAP3A, CAMK4, NFASC, SCG3, HPCA, NAPB, LYRM7, PPP3R1, EPG5, PKIA, KRAS, PLPPR2, ACAT1, MDH2, PDE2A, NDRG1, GAS7, NDRG4, ATL1, DYNC1I1, SH3BGRL2
